Paper: PMC5785875
Gene lists read by software from the paper's tables and supplementary files (Rummagene). Names were converted to human gene symbols, whatever the organism studied; row order is not kept.

Column: 12879_2018_2961_MOESM2_ESM.docx-0-HLA_type
Caption: shown to associate with slower disease progression were identified within the ECs (Additional file **2**)  HLA class I and II alleles identified within the elite controllers. High resolution HLA typing was performed on EC1 and EC2 and is presented in the table. (DOCX 14 kb)
Genes (6): HLA-A, HLA-B, HLA-C, HLA-DPB1, HLA-DQB1, HLA-DRB1
